Paper: PMC11190757
Gene lists read by software from the paper's tables and supplementary files (Rummagene). Names were converted to human gene symbols, whatever the organism studied; row order is not kept.

Column: jcav15p3645s1.pdf-9-ENSG00000049245
Genes (43): ACTB, AMPH, AP1M1, AP4E1, APOB, CAPZB, CHMP2B, CLTCL1, DNM2, DYNC1I2, EPN1, EPN2, EXOC5, GDI2, GOLGA5, HSP90AA1, KIF1B, KIF22, KIF26A, KIF2A, KIFAP3, LMAN1, LRP2, NSF, PAFAH1B3, PICALM, RAB21, RAB27A, RAB7A, SCARB1, SCARF1, SNAP91, SPTB, SYNJ2, SYT1, TBC1D1, TBC1D25, TFRC, TPD52, TRAPPC3, TSG101, TUBA3D, USE1

Column: jcav15p3645s1.pdf-10-ENSG00000084731
Genes (43): AP1B1, AP4S1, APOL1, ARCN1, ARFGAP1, CD59, CHMP5, CNIH1, CTSZ, CTTN, CYTH4, DYNLL1, EPS15, EXOC1, FTL, GGA1, GRK3, HPS4, KDELR3, KIF16B, KIF4A, KIF9, MYH9, NECAP1, PACSIN2, RAB10, RAB18, RAB36, RIN3, SBF1, SCFD1, SEC22C, SEC23A, SNAP23, SNAP29, SNX5, TBC1D10A, TBC1D2, TF, TMED2, TRIP11, TUBB1, ZW10

Column: jcav15p3645s1.pdf-11-ENSG00000101200
Genes (43): AKT2, AMBP, ANKRD27, AP1S1, ARFRP1, BET1, BLOC1S6, CHMP4B, COG4, COPE, CPD, CYTH2, DCTN6, DENND3, DNASE2, DNM1, GBF1, GGA2, GOSR2, HPS1, KDELR1, KIF3B, KLC3, MON1B, NAPA, PLIN3, PPP6R1, PRKAG2, RAB11A, RAB3A, RGP1, RIC1, SEC23IP, SH3GL2, STX10, STX4, TBC1D13, TBC1D17, TJP1, TSC2, TUBB4A, WASL, YKT6

Column: jcav15p3645s1.pdf-12-ENSG00000108587
Genes (43): ACTR3, AREG, ARPC3, BNIP1, C2CD5, CBL, CHMP3, CLINT1, COL1A1, COL7A1, COPS7A, COPZ1, CTSC, CYTH1, EXOC2, FOLR1, GORASP1, HBEGF, HPX, HSPA8, KIF20A, LMAN2L, LNPEP, MADD, MAN1A1, MAN2A1, PPP6R3, PRKAB1, PRKAG3, RAB35, RAB5B, RAB5C, SEC24A, SH3D19, SPARC, SPTBN1, STAM2, TACR1, TFG, TPD52L1, TRAPPC13, WNT5A, YWHAE

Column: jcav15p3645s1.pdf-13-ENSG00000115839
Genes (43): AAK1, AKT3, APOA1, ARL1, CAPZA1, CCZ1, CLTA, COLEC11, COPA, COPS5, DENND1A, DNAJC6, EXOC8, GJA3, GJA8, GJB6, HSPH1, KIF18A, KIF21B, LRP1, MAN1C1, OCRL, OPTN, PLA2G4A, PPP6C, RAB14, RAB32, RAB38, RAB3GAP2, RAB9A, RAB9B, RHOQ, SEC16B, SEC22A, SGIP1, STX16, STXBP3, TBC1D15, TUBA1B, VAMP4, VAMP7, VAMP8, VPS4B

Column: jcav15p3645s1.pdf-14-ENSG00000124507
Genes (43): ACTR10, AP1M2, AP3B1, APOE, ARFIP2, AVPR2, CHMP2A, COG6, COPB1, DCTN4, EPS15L1, EREG, EXOC4, FCHO1, GGA3, GJA9, HIP1, HIP1R, JCHAIN, KIF1A, KIF1C, KIF25, KIF3A, KLC1, LDLR, MASP1, NAPB, NEDD8, PRKAB2, RAB3IP, RIN2, SBF2, SNX9, SYT11, TBC1D14, TBC1D20, TBC1D8B, TMEM115, TRIP10, TUBA4A, VPS25, VPS4A, YWHAH

Column: jcav15p3645s1.pdf-15-ENSG00000134243
Genes (43): AP4B1, ARF3, ARRB1, BIN1, BLOC1S1, CD36, COG2, COG3, COL4A2, DCTN3, DENND4C, DYNC1LI2, GCC2, GJA10, GNS, GOLGA1, KDELR2, KIAA0319, KIF12, KLC4, NAA35, NAPG, PUM1, RAB33A, RABEPK, RAC1, REPS1, RINT1, SLC2A8, STAB2, STAM, STX17, STX6, TBC1D4, TMED7, TOR1A, TOR1B, TUBB2A, TUBB2B, UBQLN1, VPS36, VPS45, YWHAQ

Column: jcav15p3645s1.pdf-16-ENSG00000137502
Genes (43): ACTR1A, ACTR2, AKT1, APP, ARF1, ARRB2, CENPE, CLTC, CNIH3, COPS3, COPS4, CSNK1D, EGF, EXOC6, FNBP1L, GALNT1, GALNT2, KIF11, KIF20B, KIF21A, KIF23, KIF2B, KIF2C, LMAN1L, MAP1LC3B, MVB12A, NAA30, PREB, RAB13, RAB1A, SCARB2, SEC24B, SEC31A, SH3GL1, SH3GL3, SNAPIN, SPTBN5, STON2, SYT2, SYTL1, USO1, VPS37B, VPS53

Column: jcav15p3645s1.pdf-17-ENSG00000143947
Genes (42): AGTR1, ANK2, ANK3, AP1S3, ARFGAP2, BICD1, CCZ1B, CHMP7, CLVS2, COPS7B, DAB2, DENND2A, DYNC1LI1, EGFR, GJA1, GOLGA4, GRIA1, HYOU1, MIA2, MIA3, NBAS, RAB39B, RAB41, RAB5A, RAB6B, RABGEF1, SAR1B, SCOC, SEC16A, SEC24D, SH3KBP1, SURF4, SYT8, TGOLN2, TMF1, TRAPPC8, TUBA3E, UBC, USP6NL, VPS51, VPS54, VTI1A

Column: jcav15p3645s1.pdf-18-ENSG00000155975
Genes (43): AGPAT3, ALB, ALPP, AP2M1, ARPC2, ARPC5, CD3G, CHMP4C, COG5, COL1A2, COLEC12, COPG2, DENND2D, DYNC1I1, FCHO2, GAPVD1, GJB2, GJB7, GJD2, KIF15, KIF26B, KIF27, KIF5A, KIF6, LDLRAP1, MON1A, NECAP2, PRKAA2, RACGAP1, RHOBTB3, SCGB3A2, SEC13, SNF8, SPTA1, SPTBN4, STX5, SYNJ1, TBC1D24, TGFA, TRAPPC10, UBAP1, VPS28, YWHAZ

Column: jcav15p3645s1.pdf-19-ENSG00000165527
Genes (43): ADRB2, AP1G1, ARF4, ASPSCR1, CD3D, COG1, COG7, COL3A1, COPS2, COPS6, DCTN5, DENND2B, FTH1, GJB1, GOLGA2, GPS1, HSP90B1, IL7R, KIFC2, LMAN2, PACSIN3, PAFAH1B2, RAB31, RAB3IL1, RAB4A, RAB8A, RAB8B, REPS2, SCARA5, STX18, TBC1D10B, TBC1D16, TMED3, TRAPPC1, TRAPPC11, TRAPPC2L, TRAPPC9, TSC1, TUBA1A, TUBA1C, VPS37C, YWHAB, YWHAG

Column: jcav15p3645s1.pdf-20-ENSG00000170296
Genes (43): AGFG1, ALS2CL, AP3S1, BET1L, BTC, CAPZA3, CD163, CHMP6, CLTB, CLVS1, CNIH2, DCTN2, DENND2C, DENND4A, DENND5B, DENND6A, FZD4, GJD4, GOLGB1, GOLIM4, GRB2, GRK2, KIF5B, KLC2, RAB1B, RAB33B, RAB43, RAB6A, RALGAPB, RIN1, SAA1, SEC24C, SFN, SPTBN2, SYT9, TBC1D10C, TMED10, TRAPPC12, TUBB6, TUBB8B, UBB, ULK1, VPS37D

Column: jcav15p3645s1.pdf-21-ENSG00000178462
Genes (43): ACBD3, ACTG1, AP1S2, AP2A2, BICD2, BLOC1S4, CALR, CHM, CHRM2, COL4A1, COPB2, COPG1, DENND5A, EPGN, EXOC3, EXOC7, F8, FNBP1, GAK, GCC1, GJA4, GJC1, HGS, KIF18B, MCFD2, NAA38, PIP5K1C, PLA2G6, PRKAG1, RAB11B, RAB39A, RINL, SLC18A3, SLC2A4, SNX18, SSC5D, TMED9, TRAPPC5, TRAPPC6B, TUBA8, TUBB4B, UBQLN2, YIPF6

Column: jcav15p3645s1.pdf-22-ENSG00000188536
Genes (42): ANKRD28, AP2A1, BLOC1S3, CALM1, CAPZA2, CD55, CHML, COPS8, DCTN1, DENND1C, DENND4B, DENND6B, DNM3, DYNC1H1, F5, GDI1, GJB3, GJB4, GJB5, GJC2, HBA1, IGF2R, ITSN1, ITSN2, KIF13B, KIF19, MAN1A2, MAN2A2, MVB12B, MYO1C, MYO5A, MYO6, RAB12, RALGAPA2, SERPINA1, SNX2, SPTAN1, SRC, SYS1, TRAPPC2, TRAPPC4, TUBA3C

Column: jcav15p3645s1.pdf-25-ACTR3
Genes (43): AGFG1, ANKRD27, AP1B1, AP1S2, AP1S3, AP2A2, AP2B1, AP2M1, AP2S1, AP3B1, AP3S1, AP4B1, AP4M1, ARCN1, ARF4, ARFGAP1, ARFIP2, ARFRP1, ARPC1A, ARPC2, ARPC3, ARPC4, ARPC5, BET1L, BICD1, BLOC1S4, BNIP1, CALM1, CAPZA1, CAPZA2, CAPZB, CBL, CCZ1B, CENPE, CHML, CHMP3, CHMP4B, CLTA, CLTC, COG1, COG4, COLEC12, COPA

Column: jcav15p3645s1.pdf-26-COPB1
Genes (43): COPB2, COPG1, COPS6, COPS7B, COPS8, COPZ1, CSNK1D, CTSC, CYTH2, DAB2, DCTN2, DCTN5, DCTN6, DENND4B, DENND5A, DENND6A, DNAJC6, DNM1, DTNBP1, DVL2, DYNC1H1, DYNC1LI1, DYNLL1, EGF, EXOC1, EXOC3, GDI1, GDI2, GGA1, GGA3, GJD4, GNS, GOSR2, GPS1, GRB2, HPX, HSP90AA1, HSPA8, HSPH1, KDELR1, KDELR3, KIF11, KIF15

Column: jcav15p3645s1.pdf-27-KIF18A
Genes (43): KIF18B, KIF20A, KIF20B, KIF22, KIF23, KIF2A, KIF2C, KIF3A, KIF3C, KIF4A, KIF4B, KIFAP3, KIFC1, KLC2, LMAN2L, MADD, NBAS, NECAP2, OPTN, PAFAH1B2, PAFAH1B3, PPP6R1, PRKAG1, RAB10, RAB13, RAB32, RAB35, RAB38, RAB3IL1, RAB5C, RAB6B, RAB7A, RAC1, RACGAP1, RALA, SEC13, SEC22A, SEC22C, SFN, SH3GL1, SNAPIN, SNX2, SNX5

Column: jcav15p3645s1.pdf-28-STAM
Genes (30): STX6, STXBP3, SURF4, SYS1, TBC1D10B, TBC1D13, TBC1D16, TBC1D20, TBC1D7, TFG, TFRC, TMEM115, TRAPPC3, TRAPPC4, TSG101, TUBA1B, TUBA1C, TUBA4A, TUBA8, TUBB4B, VPS25, VPS37C, VPS45, VTA1, YKT6, YWHAB, YWHAH, YWHAQ, YWHAZ, ZW10
